Source: Rummagene, which extracts columns of genes from supplementary tables. Genes are given as human symbols even where the study used another organism, and not in the table's order.

Genes (147): KLRB1, PCED1B, TRPS1, GPR160, ERN1, ABCC4, B3GALT2, CXCR6, YME1L1, FGFBP2, CERS6, FAS, TBL1X, CEBPD, ABHD17C, GATA3, BNIP3, RGL4, MYB, SH3RF3, DNM3, TGFBR1, ABCB1, DPEP2, ADAM23, CAMK2N1, PCSK5, CHN1, LYAR, FHL1, F2R, STXBP1, RAB27B, PLAC8, PHLDB2, NKG7, RGS1, SYT11, CCR6, ALOX5, SETD7, GZMA, CDCA7, ZC2HC1A, APBA2, IL18RAP, FGF9, CR2, POU6F1, CDH1, CEMIP, ZC3HAV1L, LYZ, GSTM3, ARMH1, ZCCHC18, ANK1, MLF1, SATB1, ASPH, RASGRF2, PLCB1, RIPK2, IGFBP3, PTPN4, IFI44L, SMAD7, SMIM3, CCL5, SCML1, CYSLTR1, KIT, ZNF365, ADGRE1, MAP9, PTCH1, BAG2, SBF2, USP44, SLC40A1, PDCD4, IKZF2, DMD, PEG10, SLC16A10, RORA, NDFIP2, CLEC2B, HOOK1, AUTS2, RORC, PLXND1, JAML, ITGA4, TAFA1, SOWAHC, HOPX, GZMK, HLA-DPB1, HOXB2, CPNE2, SCRN1, CCR4, ABTB3, CX3CR1, LMF1, TMEM71, JAM3, RRAGD, IL18R1, CCL20, BCL2L11, RNF130, BACH2, PTK2, NSG1, GSAP, IFI44, PLEKHA1, SNX9, GPR15, SGCE, TNFSF11, LGALS3, GBP5, CDK5R1, FCRL3, EPPK1, TNFSF13B, EOMES, TCEAL9, TGFBR2, IL23A, ADRB2, PTPN13, SPON1, PRF1, MGAT4A, TMEM45B, PRAG1, SERPINB6, RCBTB2, GZMH, CRLF2, AKR1C3, CR1, PMEPA1
Column: oncotarget-10-5052-s003.docx-0-Supplementary_Table_4_Genes_and_probes_differentially_expressed_in_both_SS_and_LHES_0_hr_3
Caption: 3. (D) Heat map showing four major groups of shared DEGs as distinct clusters (**Supplementary Table 4**)

Genes (91): LATS2, RNF157, RPS4Y1, ACTN1, SFMBT2, CDCA7L, NRIP1, BCAT1, CCR7, HBB, TCEA3, PELI2, KRT1, LRRN3, TXK, ZNF439, FHIT, PITPNC1, PTPRN2, MCOLN2, KANK1, ANKRD55, PLSCR1, NINJ2, ATP1B1, IKZF3, C11orf21, IGF1R, GNLY, TNFRSF11A, KLF9, EHF, SCGB3A1, PTPRM, CLU, LPAR5, TCEAL4, PLEKHA5, CCR8, NT5E, CD7, PLCL1, PTGDR2, GALNT1, TSHZ2, ATP10A, IL9R, PAM, NRIP3, ZSCAN18, SMCO4, YES1, CD27, ADTRP, DCHS1, CHN2, CCR3, RIN3, APP, AGMAT, PRSS21, GPA33, RALGPS2, IL17RB, NOG, NUSAP1, LONRF2, FANK1, HLA-DQA1, CADM1, DUSP4, RNASE6, SLC1A4, NELL2, RETREG1, ZNF678, SOX4, FCMR, KRT72, HLA-DQB1, SEMA5A, ITGA6, LPP, CALHM6, NREP, LAPTM4B, TPRG1, CNN3, CHDH, ACSL6, KRT7
Column: oncotarget-10-5052-s002.docx-0-Supplementary_Table_3_Genes_and_probes_differentially_expressed_0_hr_in_L-HES_vs_ND_but_not_in_SS_vs_ND_2
Caption: SS and L-HES from panel A were compared to each other using GeneVenn, and 16**3**

Genes (13): KLF8, TWIST1, PTH2R, TIGIT, NEDD4L, GATA6, STAT4, PLS3, DPP4, CDO1, HDAC9, CXCL13, TOX
Column: oncotarget-10-5052.nxml--Gene_Symbols
Caption: many biomarker genes identified in prior studies, including CDO1, PLS3, STAT4, TOX, and TWIST1 (**Table 3**)  SS biomarker genes abnormally expressed in SS T cells, but not L-HES T cellslog2FCPLS3NEDD4LTWIST1PTH2RCDO1HDAC9CXCL13TOXGATA6KLF8TIGITSTAT4DPP4

Paper: PMC6707948
